Paper: PMC6768878
Gene lists read by software from the paper's tables and supplementary files (Rummagene). Names were converted to human gene symbols, whatever the organism studied; row order is not kept.

Column: 41419_2019_1974_MOESM5_ESM.docx-0-Supplementary_Table_4_Mean_expression_levels_of_genes_associated_with_Wound_Healing
Caption: (Fig. 3b and Supplementary Table 3), and wound healing (Fig. 3c and Supplementary Table **4**)  Supplemental table 4
Genes (331): PLAU, ELK3, F11, ALOX15, CLEC10A, F12, TSPAN8, AJUBA, GPX1, LNX1, PSG7, TSPAN32, TFPI, PLG, PRDX2, DCBLD2, MYNN, MAP3K1, MIA3, PRKCA, PIK3CA, SCNN1G, PTPRJ, MYH2, COL1A1, GNA13, SRSF6, HMGB1, SELP, F7, UBASH3A, ENTPD2, ARHGAP35, PDGFC, BLOC1S6, PTGER4, F13B, MERTK, LOX, KRT6A, FGF2, ENTPD1, PLET1, FZD6, COL3A1, EZH2, CRP, TYRO3, SERPINE2, NLRP6, HOPX, WARS1, CCM2L, SRF, SMAD4, SDC4, LYN, C1GALT1C1, SHH, PAK1, PARD3, ANXA1, SLC11A1, TPSB2, CPB2, REG3A, P2RY1, MYF6, ANXA8, TNFRSF12A, MUC16, UBASH3B, FOXA2, PPARA, HMOX1, DTNBP1, PROS1, ALOX12, IGSF10, SMAD3, HRAS, SOX15, ADAMTS13, MYOD1, DRD5, FGA, ANO6, NOTCH2, PRKCE, PKM, CFLAR, F2RL2, VWF, GJD4, ADRA2A, PDGFD, F2RL1, FN1, GP6, VEGFB, MYLK, MTOR, P2RX1, GP9, CEACAM1, S100A9, F2, ADRB1, SYK, PROZ, SPACA1, ACVRL1, FBLN1, F10, CD40LG, PDGFRA, WNT3A, HPS4, PAPSS2, WFDC1, F13A1, BNC1, GJA1, PRSS53, TFF3, BLOC1S4, CNN2, ADRA2C, MMUT, FZD9, PROC, HRG, VANGL2, ITGA2B, SLC7A11, PDPN, STXBP1, F3, TGFB1, WNT10B, FOXC2, SNAI2, SERPINE1, DMTN, DYSF, RREB1, PF4, MYH10, ERBB2, DICER1, TREML1, WNT7A, PIK3CD, CAPN3, ARFGEF1, CCL2, NFE2L2, AGER, TIMP1, TEC, GP1BA, XBP1, PRKG1, GP5, KLKB1, NF1, ACTA2, PRCP, APOH, AQP1, ANXA5, SERPINA10, TOR1A, HMGCR, HIF1A, NBEAL2, CCR2, FOCAD, TBXA2R, WNT4, HPSE, MAPK14, JARID2, F8, CLASP1, FGF7, C1QTNF1, ADIPOR2, TGFB2, THBD, HBEGF, GPR4, LGR6, FGFR1OP2, F9, CD44, CD9, MACF1, CXCR4, PTPN6, FGG, PPARD, COL5A1, SYT7, PIP5K1C, RAP2B, CCN1, GRHL3, CD36, SDC1, STXBP3, ADTRP, FLNA, BLOC1S3, PLRG1, PHLDB2, PROCR, TFF1, EPPK1, ENG, IGF1, SELENOK, ADRB2, PTK7, GNAS, RAB27A, NINJ1, ADAMTS18, BCAM, GP2, C3, MMRN1, EGFR, P2RY12, HPS1, EPB41L4B, DUSP10, KANK1, NACA, NDNF, FERMT3, IFRD1, MYOF, ENPP4, ARHGEF19, ITGB3, CLASP2, GATA4, AXL, CORO1B, CD34, TRIM72, PRKCD, SCNN1B, AP3B1, FGF10, NOG, POU2F3, CARNS1, KNG1, PDGFA, BIN3, HPS5, KNOP1, F2RL3, TFF2, AHNAK2, PIK3CB, STARD13, CAV3, TFPI2, FCER1G, CX3CL1, CD151, TLR4, CASK, SERPINC1, ARHGAP24, SERPING1, INSC, EVL, THBS1, F2R, B4GALT1, CAV1, SYT11, PTGER3, LYST, FZD7, WNT5A, SERPINB2, CRK, CELSR1, GAS6, BCL9, AJAP1, HPS6, PEAR1, VIL1, TXK, PDCD10, PAX7, GATA1, TMEFF2, PIK3CG, CD109, INSL3, APOE, NINJ2, F5, SERPIND1, REG3G, FGB, MYC, IL1A, HNF4A, TPM1, MMP12, TMPRSS6, SCRIB, VKORC1, ERBB4, C9, PLEK, PRKCQ, PDGFB, SERPINF2, MPL, PECAM1, DDR1, VPS33B

Column: 41419_2019_1974_MOESM4_ESM.docx-0-Supplementary_Table_3_Mean_expression_levels_of_associated_with_Angiogenesis
Caption: the different cell subsets. Selected genes involved in the processes of cytokine production (Fig. **3**)  Supplemental table 3
Genes (154): TGFBR2, LCN2, IL27, IL1R2, VDR, IFNGR1, TNFRSF10B, ICMT, IL23A, IL10, LCOR, CSF3R, TNFRSF1A, SERPINE1, CXCL2, PDGFB, TNFSF13, NOCT, IL6R, IL2RG, IL21R, CCL2, IL2RB, TNFSF4, IL3RA, IL27RA, LCP2, IL18BP, ADAM17, TNFRSF25, ADAM19, IL9R, FGFR1, CCR1, ADIPOR2, TNFAIP2, CCR4, TNFRSF12A, IL10RB, CXCR3, TNF, ADAMDEC1, TNFRSF18, TGIF1, CXCL16, TNFSF10, IL13RA1, LCP1, TNFRSF11A, IL32, IL16, CXCL5, TGIF2, CCL24, CCL22, ADAM10, VEGFB, TNFRSF4, IFNLR1, ILF3, TGFBRAP1, TIPE1, TGFB1, ADAMTS7, IL11RA, TGFA, TNFRSF10C, TNFRSF21, IL1RN, ADAMTS10, TNFSF14, IL18RAP, CXCR4, TGFBR3L, IL24, CXCL8, IFNL3, IL7R, ADI1, ADAM28, CSF1, TNFRSF14, CCR6, VASP, IL12RB1, CXCL3, ICAM2, CCL4L2, CILK1, CSF2RA, TGFBR3, ICAM1, ADAM9, CXCR5, TNFRSF9, TGFBR1, ANGPTL6, IL4R, CCL19, TNFRSF13B, TNFSF13B, TNFAIP8, ICAM3, IFNA14, ADIPOR1, IFNAR1, TNFAIP1, TNFRSF13C, TNFRSF1B, TNFSF8, ADAM8, IL17RA, ENG, CCL5, IL1B, ADAM23, CSF1R, TGFBI, CSF2RB, IL1R1, CCR7, ILF2, ICE2, IFNGR2, TNFAIP3, FGF11, VEGFA, IL18R1, TNFRSF10D, IL2RA, IL12RB2, ICOS, ICE1, IL1A, PECAM1, CCL4, ICOSLG, MRPL58, IL6ST, CCL3L3, ANG, IL10RA, CCRL2, IFNAR2, TNFSF9, TNFRSF10A, FGFBP2, SERPINA1, PDGFD, CCR2, ADAM15, IL4I1, IFNG, TNFAIP6

Column: 41419_2019_1974_MOESM3_ESM.docx-0-Supplementary_Table_2_Mean_expression_levels_of_genes_associated_with_Cytokine_production
Caption: Selected genes involved in the processes of cytokine production (Fig. 3a and Supplementary Table **2**)  Supplemental table 2
Genes (135): ICE1, IL24, CCR4, TNFSF9, CXCL2, CCR1, CCL5, TNFRSF12A, IL27, ADIPOR2, IL7R, ADI1, TNFSF13, IL10RB, TNFRSF25, TNFRSF18, IL6ST, TNFAIP6, TNFRSF11A, VASP, ICAM3, IL3RA, IFNGR2, TNFRSF10A, CXCL16, ICAM1, LCN2, TGIF1, CCR2, TGFBR3, TNFRSF13C, IL18BP, LCP2, TNFRSF10C, TGFBR1, IFNAR2, TNFAIP2, VEGFA, ANGPTL6, IL2RG, IL2RB, TNFRSF10B, IL32, TNF, ILF2, CILK1, CCL24, TNFRSF1A, CSF2RA, IL21R, PDGFB, ADAM9, ADAMTSL4, ADAMTS10, IL6R, CXCR5, ICMT, IL27RA, TNFRSF10D, ADAM10, IL17RA, TNFSF8, TNFAIP1, IL1RN, ADAM8, IL2RA, ICE2, TGIF2, IFNAR1, TGFBRAP1, ADIPOR1, IL4I1, NOCT, IL1R2, ICAM2, PECAM1, VEGFB, ICOSLG, TNFRSF13B, ENG, TNFAIP8, SERPINA1, ADAM15, IL1B, ILF3, CXCL5, IL18RAP, CSF1, LCOR, TNFRSF14, CXCR4, IL1R1, CSF3R, VDR, TNFAIP3, ADAMTS7, CCL3L3, TGFB1, IL4R, TNFSF13B, TNFSF10, FGFR1, CSF2RB, CCR7, TGFA, SERPINE1, IFNGR1, TNFSF4, CSF1R, IL11RA, ANG, TNFRSF21, TNFRSF1B, ADAM28, TNFSF14, ADAM17, CCL4, CCL4L2, IL10RA, FGFBP2, IFNA14, TIPE1, IL23A, TGFBR2, MRPL58, CXCL8, TGFBI, IL12RB1, TNFRSF9, ADAM19, LCP1, ICOS, CCRL2, CCL22, IL13RA1
